Paper: PMC11533614
Source: Rummagene, which extracts columns of genes from supplementary tables. Genes are given as human symbols even where the study used another organism, and not in the table's order.

Column: main.nxml-Table_10-Code
Genes (6): C2, C4A, C3, C6, C5, C7
